Gene lists read by software from the paper's tables and supplementary files (Rummagene). Names were converted to human gene symbols, whatever the organism studied; row order is not kept.

Genes (8): CD40, FGF13, IL7R, INHBB, PRLR, SOST, SSX1, WNT5A
Column: v1.xml--Gene_Name

Paper: PMC5070649
